Paper: PMC10020602
Source: Rummagene, which extracts columns of genes from supplementary tables. Genes are given as human symbols even where the study used another organism, and not in the table's order.

Column: Table_7.XLSX-Cluster_1-Unnamed_0
Caption: genes whereas cluster 2 contained 49 genes. Detailed Mfuzz results can be found in **Supplementary Data Sheet 7**  Click here for additional data file
Genes (41): AQP9 NFE2 CCR1 CYP27A1 NRG1 S100A9 SASH1 FOLR3 MCEMP1 CES1 FCGR1A PADI2 RNASE2 PPARG TMEM176A MS4A4A SERPINB2 LILRB4 CD163 TRIB1 HP FMN1 SOCS3 STAB1 DYSF ADM TSPO EGR1 RNASE1 CR1 CYP1B1 SIGLEC16 TCN2 MERTK TNFAIP6 ST14 FAM20A ASGR2 EGR2 VSIG4 JCHAIN

Column: Table_1.XLSX-Sheet1-Unnamed_1
Caption: our custom gene sets containing 26 glycolytic genes and 47 oxidative phosphorylation (OXPHOS) genes (**Supplementary Data Sheet 1**)  Click here for additional data file
Genes (26): HK3 ENO2 PGAM2 GAPDHS GPI BPGM ALDOB PGAM1 PKLR PFKL ENO1 FOXK1 ALDOC PFKP HK2 GAPDH FOXK2 ALDOA GCK HK1 ENO3 PGM2L1 PFKM PGK1 TPI1 ADPGK

Column: Table_1.XLSX-Sheet1-Unnamed_2
Caption: our custom gene sets containing 26 glycolytic genes and 47 oxidative phosphorylation (OXPHOS) genes (**Supplementary Data Sheet 1**)  Click here for additional data file
Genes (47): SLC25A23 NDUFA12 NDUFB11 NDUFC1 NDUFV2 NDUFA8 NDUFA6 COX7B NDUFS4 COX5A COX6C PDE12 COX7A2L NDUFS6 FXN CYCS NDUFA9 NDUFB9 NDUFV1 NDUFA5 UQCR10 SLC25A33 UQCRQ NDUFB4 COX4I1 NDUFB2 SHMT2 NDUFA10 COX7A2 COXFA4 NDUFAB1 NDUFB5 NDUFB8 SDHA COX7C NDUFC2 NDUFS5 NDUFA1 COX10 UQCRB MSH2 UQCRFS1 UQCRH DNAJC30 DNAJC15 UQCRC2 NDUFS3
